Paper: PMC7188842
Gene lists read by software from the paper's tables and supplementary files (Rummagene). Names were converted to human gene symbols, whatever the organism studied; row order is not kept.

Column: 41389_2020_224_MOESM6_ESM.xlsx-Ensembl_ProteinCoding-Repressed_Genes
Caption: Supplemental Table 3
Genes (738): AADAC AADACL2 ABCA10 ABCA8 ABCB4 ABCG1 ABHD11 ABTB3 ACE ACE2 ACKR2 ACSL1 ACSM3 ACSS1 ACTA2 ADAM18 ADAM19 ADAM22 ADAM8 ADAMTS6 ADAMTS8 ADCY4 ADCYAP1 ADGRL2 ADORA2A ADRB2 AGR3 AHR AKR1B10 ALDH1L1 ALDH3A1 ALDH3B2 ALPP AMIGO2 AMOT AMPD3 ANKRD45 ANKRD65 ANO1 ANXA9 APCDD1 APOBEC3H AQP10 AQP5 AQP6 ARHGAP22 ARHGAP31 ARL4C ARRDC4 ARX ATOH8 ATOSB ATP10B ATP10D ATP6V0A4 ATP6V1B1 ATP6V1G3 AVIL B3GALT2 B3GNT3 BACE2 BAMBI BANK1 BASP1 BATF BATF2 BCO1 BGN BMF BMP2 BMP4 BMP5 BMP8B BMPER BPIFA2 BRINP2 BTG1 BTN1A1 C1QTNF3 C1orf115 C6orf15 C9orf152 CABCOCO1 CACNA1I CADPS2 CALB1 CALB2 CALCRL CALHM5 CAMP CARD16 CASP1 CASTOR1 CATIP CAV1 CAV2 CCDC136 CCDC146 CCDC159 CCDC187 CCDC194 CCDC69 CCDC85A CCL26 CCL28 CCL5 CCNP CCR5 CD200R1 CD34 CD82 CDH3 CDH5 CDHR1 CEACAM1 CEACAM6 CEMIP CFAP43 CFAP58 CFB CGA CGB7 CHGB CHN2 CIBAR1 CITED2 CITED4 CLC CLCA2 CLDN22 CLDN23 CLEC2D CLEC2L CLEC7A CLIC2 CLIC6 CLPSL1 CMPK2 CNGA4 CNGB1 COL10A1 COL11A1 COL28A1 COL4A5 COL4A6 COLEC10 COMP CORO1A CPAMD8 CPLX2 CPVL CRACDL CRYBG2 CRYBG3 CST2 CST4 CTSO CXCL1 CXCL3 CYFIP2 CYP26A1 CYP26B1 CYP2E1 CYP2J2 CYP4B1 CYP4F11 DAAM2 DAB2 DAB2IP DAPK2 DAPL1 DCST2 DEPP1 DIRAS3 DISC1 DKK1 DKK3 DLEC1 DMP1 DNAH11 DNAH7 DOK7 DPEP1 DPEP2 DSC1 DSP EDN3 EFCC1 EFEMP1 EFNA1 EFNB2 EHF ELF3 ELF5 EMID1 EMX1 ENG ENKUR EPAS1 EPHB2 EPSTI1 ERP27 ERRFI1 ERV3-1 ETHE1 EXOC3L1 F5 FA2H FAM110B FAM111A FAM162B FAM181B FAM47E FBLN2 FBLN5 FBP1 FCGBP FERMT1 FGF12 FHL1 FIBCD1 FN1 FOXQ1 FPR3 FRG2 FST FSTL4 FXYD3 FXYD5 FYB2 GABARAPL1 GADD45G GAL3ST2 GALNT13 GALNT7 GBP6 GFOD1 GFRA1 GGN GJA1 GJB1 GJB3 GJB5 GLDC GNAL GNE GOLGA8R GPC5 GPNMB GPR143 GPR153 GPR37 GPR39 GPR65 GPRC5D GPRIN2 GPX2 GRAMD2A GSDMC GUCY1A1 H1-6 H2BC5 H4C8 HAL HAP1 HCAR2 HCN1 HECW2 HEG1 HERC6 HKDC1 HLA-DQB1 HLA-DRB1 HP HRC HRH1 HSD3B1 HSPA12B HSPG2 HTRA1 HYAL1 ICA1 IFI44 IFI44L IFIT2 IFIT3 IFIT5 IGFBP4 IGFBP5 IGFL2 IL1R1 IL36RN INA INHBA INKA1 IQSEC3 IRAG1 ITGA1 ITGA10 ITIH3 ITLN1 ITM2A IZUMO1 JAG1 JAKMIP2 KANK4 KCNAB2 KCNC3 KCNE3 KCNJ2 KCNK6 KCNQ1 KCNS3 KCNU1 KNG1 KPNA7 KRT19 KRT23 KRT4 KRT7 KRT81 KRT83 KRTAP3-1 LAMA1 LAMA3 LAMB3 LCN2 LCP1 LDLRAD1 LDLRAD2 LDLRAD4 LEUTX LGALS9 LINGO2 LNX1 LOXL1 LPAR6 LRP4 LRRC10B LRRC2 LRRC36 LRRC37A3 LRRC4 LRRC73 LRRK1 LTBP1 LTBP3 LURAP1L LY6G6C LY96 LYLDT1 LYPD1 MACC1 MAFB MAGEA11 MALRD1 MAN1A1 MAN1C1 MAPRE2 MAST4 MECOM MEFV MEGF6 MET MGLL MIA MID1 MME MMP15 MMP28 MMRN1 MOB3B MOBP MOG MPIG6B MSMB MST1R MSX1 MUC15 MUC16 MX1 MX2 MYCBPAP MYCL MYH11 MYH14 MYLK4 MYO10 MYO7A MYOZ1 MYOZ3 NALF1 NANOS1 NAV2 NBEA NCALD NCCRP1 NECTIN3 NEK5 NEXN NFASC NHS NID1 NKD1 NKPD1 NKX3-2 NLRC5 NLRP1 NMUR2 NOD2 NOS3 NOTCH3 NPAS3 NPFFR2 NPR3 NPTXR NR0B1 NR3C2 NRIP1 NRP2 NSG1 NT5E NTF4 NTN1 NTN4 NUDT4 OAS2 OASL ODAM ODAPH OLFML1 OVOL1 P2RX6 P2RY2 P2RY6 PADI2 PALM2AKAP2 PAMR1 PARD6A PARM1 PBXIP1 PCDH19 PCDH9 PCDHB10 PCDHB12 PCDHB13 PCDHB14 PCDHB6 PCDHB9 PCDHGA2 PCDHGB5 PCDHGB7 PCP4 PCP4L1 PCSK9 PDCD1LG2 PDE2A PDE4D PDE8B PEBP4 PECAM1 PEG10 PGC PGCKA1 PHACTR3 PITPNM1 PITPNM3 PIWIL3 PIWIL4 PKD1L1 PLEC PLEKHA7 PLEKHG6 PLEKHH2 PLIN5 PLLP PLXDC1 PODN PODXL POF1B PON2 PPARA PPP1R3G PRELP PRKCH PRKN PRLR PROM1 PROM2 PRRT4 PRSS22 PRSS35 PSAPL1 PSCA PSMB9 PTCHD4 PTGER1 PTH1R PTK2B PTPRU PYGL RAB11FIP1 RAB17 RAB20 RAB26 RAB36 RAB37 RAB38 RAB44 RAD51AP2 RAET1G RAG1 RAMP1 RASGEF1B RASGRP4 RASSF6 RBBP8NL RBP4 RBPMS REN RGCC RGS6 RGS7BP RHCG RHOBTB2 RHOBTB3 RHOU RIMBP3 RIMKLA RNF17 RNF224 RNF24 RNF43 ROBO2 ROBO4 ROPN1B RORC ROS1 RPE65 RPRM RSAD2 RSPH4A RSPO3 RTN4RL1 RTP4 RUNX1 S100A9 S1PR4 SARM1 SAXO4 SCARA3 SCART1 SCD5 SDC1 SDC2 SDCBP2 SEC14L5 SELP SEMA5A SEMA5B SEMA6D SERINC2 SERPINA1 SERPING1 SERPINI1 SERTAD4 SEZ6L SFTPD SGK2 SGPP2 SGSM1 SH3RF3 SH3TC2 SHBG SHE SHISA9 SHROOM4 SIGIRR SIGLEC15 SIGLEC6 SLC14A2 SLC15A3 SLC16A11 SLC16A5 SLC1A7 SLC23A3 SLC27A6 SLC28A3 SLC2A10 SLC2A9 SLC30A3 SLC34A2 SLC44A5 SLC52A3 SLC6A14 SLC7A4 SLC7A7 SLC9A2 SLC9C2 SLCO2A1 SLCO2B1 SLFN5 SLITRK5 SLPI SMIM10L2A SMIM22 SMIM3 SMOX SMPD1 SMPD3 SMPX SNPH SNTB1 SORBS2 SOX13 SOX2 SOX5 SPINK5 SPOCD1 SPOCK1 SPRR1B SPRR3 SPRY1 SPTSSB SRGAP3 SRGN SSC5D ST8SIA6 STING1 STOM STOML3 STX19 STXBP1 SUCNR1 SULF2 SUSD2 SVOPL SYCP2 SYNE3 SYT1 SYT15 SYT7 TAC3 TACSTD2 TBC1D2 TBC1D30 TBX2 TCAF2 TCF4 TCF7L1 TCN2 TDRD6 TEK TEKTIP1 TFEB TGFBI TGM1 TGM2 THEMIS THSD1 TICAM2 TINAGL1 TINCR TLDC2 TLR4 TMC5 TMEM130 TMEM139 TMEM140 TMEM144 TMEM150C TMEM156 TMEM158 TMEM178B TMEM229B TMEM270 TMEM37 TMEM45B TMEM52B TMIE TMPRSS13 TMPRSS4 TMTC2 TNFSF10 TNFSF15 TNFSF18 TNS1 TNS3 TNXB TP53INP2 TPO TPPP3 TPRG1 TREM1 TRIB2 TRIL TRIM16 TRPV3 TSC22D3 TSPAN12 TTC39C TXK TXNIP UBA7 UBE2L6 UCN3 UGT1A7 UNC5C UPB1 UPK2 VCAM1 VCAN VGLL1 VILL VIT VSIG1 VSIR VSNL1 VSTM2L VTCN1 VTN VWA2 WDR86 WNT9A XAF1 XKRX ZBTB20 ZC3H12C ZCCHC12 ZDHHC1 ZDHHC11B ZFP57 ZG16 ZMYND12 ZNF117 ZNF366 ZNF396 ZNF608

Column: 41389_2020_224_MOESM6_ESM.xlsx-Ensembl_ProteinCoding-Induced_Genes
Caption: Supplemental Table 3
Genes (212): ABCG4 ACTG2 ACTN2 ADAMTS17 ADGRB3 ADGRV1 ADORA2B ALDH1L2 ALOX15 ALOX5 AMHR2 ANKRD24 ANO2 APOA1 ARC B3GAT1 B4GALT6 BARX2 BEGAIN BPIFC BTG3 C12orf75 C1QTNF12 CACNA1C CACNA2D4 CALM1 CCDC40 CCDC63 CDCA7 CELF3 CFAP298 CHST4 CISD3 CITED1 CLMP CNN1 CNR1 COL21A1 COL24A1 CRHR2 CRYAB CSF2RB CSMD2 CST11 CUX2 CYTH4 DAND5 DDAH1 DDN DDX18 DIO3 DMBX1 DOK5 DRC9 DSCC1 DUS3L DUSP2 DYDC2 DYTN EN2 EPOP EVA1C FAM124A FAM236A FAM81A FBXO32 FGF4 FHL2 FLRT1 FMN1 FOXE3 GAL GALNT14 GDNF GJB6 GLTPD2 GNB4 GRAMD1B GRID2 GSTA1 GSTA2 HMOX1 HNF4G HOXB5 HOXB9 HOXC4 IL17B IL2RB IL3RA INMT INSIG1 INSM1 ISM1 ISM2 ITGA9 ITIH5 ITPRIPL1 KCNG2 KCNK9 KCTD12 KCTD4 KLF15 KLHL23 KRT71 LHX2 LKAAEAR1 LRP8 LSP1 MAPK8IP2 MCM4 MFSD6L MIS18A MOB2 MORC1 MYC MYL7 MYPN MYT1 MZT1 NCAPG2 NCR1 NDST4 NEMP1 NLRP5 NOCT NR1I3 NRARP NRTN NRXN1 NSMF NTF3 NTSR1 OLIG2 OPRL1 ORC6 PALM3 PARVB PCNX1 PDCD1 PDZD7 PEG3 PFAS PHKA1 PIK3R5 PLCL1 PNMA8A POLR3G POMT2 PPM1E PPP1R14C PRDM13 PRR22 PRR35 PTGS1 QPCT RASD2 RASL11A RBM38 REM2 RGS16 RGS8 RNLS RSPH6A RTL1 RTL9 RTP5 RUMY3 RUMY4 SCARA5 SCOC SERTM1 SH2D2A SH2D4B SIK1 SLBP SLC22A23 SLC25A15 SLC35G2 SLC6A12 SLC6A15 SLC7A1 SLFN13 SLITRK2 SMOC1 SNAPC2 SOX17 SOX18 SPO11 SSTR3 STEAP1B SYCP1 TAGLN3 TCP11 TIMM44 TLE6 TLNRD1 TMEM255A TMEM63C TNFAIP2 TNFRSF8 TNNI1 TRIP13 TSPAN7 UCP1 VEGFA WNT10B WT1 ZFP41 ZMYND10 ZNF385B ZNF541 ZNF695

Column: 41389_2020_224_MOESM7_ESM.xlsx-Sheet1-Repressed_Genes
Caption: Supplemental Table 4
Genes (220): ABCC2 ABLIM1 ABTB1 ADAMTSL4 ADGRA2 ADGRG1 ADRA1B AKR1C1 AKR1C2 ALCAM ALS2CL ANGPT4 ANKRD1 APOL6 ARFGEF3 ARHGEF37 ASS1 ATP2C2 ATP6V1C2 BICDL2 BIK BMP5 BST2 C1orf116 C3 CACNG4 CASP4 CAVIN1 CAVIN2 CD7 CEBPD CFI CGN CGNL1 CHST1 CLDN3 CLDN4 CLIC5 CMTM8 CNTN4 COL12A1 COL14A1 COL16A1 COL17A1 COL26A1 COL3A1 COL5A2 CP CPA4 CPQ CRACR2B CSF3R CST1 CST6 CYGB CYP1A1 CYP1B1 DDIT4L DNAJC15 DNM3 DUSP10 ECM1 EDIL3 ELF3 EPHA4 ERBB3 ESR1 FBN1 FILIP1L FLRT2 FRK FRY FSTL5 GDA GGT5 GLCE GPRC5A GPRC5B GRHL3 GXYLT2 H2AC13 H2AC6 H3C10 HID1 HTR1D ID1 ID3 IFI27 IFI6 IFIH1 IFIT1 IFITM1 IFITM2 IFITM3 IGDCC4 IGF1 IGFBP7 IGSF10 IL23A IRS4 ITGA2 ITGB4 ITGB8 ITPR2 JAK3 KCNN4 KLF5 KRT15 KRT18 KRT8 LAMA4 LAMB3 LAMP3 LARGE2 LAYN LGALS3BP LGI1 LIPH LUZP2 MAP2 MFAP5 MISP MKRN2OS MMP24 MOXD1 MUC1 NATD1 NEDD9 NGEF NMI NOX1 NRP1 ORAI3 OSMR OSR1 P3H2 PALMD PAQR5 PARD6A PARP14 PCDH1 PCDH10 PCDHB15 PDLIM1 PHLDA1 PLD1 PLXND1 PPBP PPL PPP1R16B PRICKLE1 PRR15L PRSS8 PTGES PTPRB RAB25 RAB27B RAB31 RAB3B RALGPS1 RASGEF1C RBMS3 RFTN1 RGS22 RHPN1 RND1 RND3 S100A14 S100A16 S100A6 SAMD9 SAT1 SCEL SCNN1A SECTM1 SEMA3A SEMA3D SEMA3E SGK1 SLC1A1 SLC27A2 SLC2A12 SLC2A14 SLC46A3 SLC4A8 SOSTDC1 SPARCL1 SPOCK2 SPP1 SPRED3 SRPX SRPX2 ST6GALNAC1 ST6GALNAC2 STC1 STOX1 SYNPO2 TFPI2 TGFB2 TGFBR2 TJP3 TM4SF1 TM7SF2 TMEFF2 TMEM125 TMEM40 TNFRSF19 TNNC1 TNNT2 TNS4 TP63 TPCN1 UNC13A UNC13D UPK3B VIPR1 VLDLR WIPI1 WNT4 ZSWIM4

Column: 41389_2020_224_MOESM7_ESM.xlsx-Sheet1-Induced_Genes
Caption: Supplemental Table 4
Genes (64): ACKR3 ADGRB1 AGBL1 AKR1C8 ARTN B3GNT6 BDKRB2 BLK C1QL4 CACNA1S CACNA2D2 CAMK2A CCL25 CELF4 CHRFAM7A CHRNA7 CRABP1 CTCFL CXCL12 DEGS2 DISP3 DLL4 EGFL6 ERG FGF22 FGFR4 FOXC2 FOXL1 FRMPD3 GALP GJB2 GRM2 HPD IGFBP3 IQCJ IRX4 ISX ITIH2 KCNB1 LCK LOXL3 MILR1 NAV1 NPPC OLIG1 PCDH12 PIK3R6 PLB1 PLK5 PLXNA4 PRSS56 RRAD SCUBE1 SHCBP1 SLC25A18 SNAI2 SPON2 ST6GALNAC5 STARD8 TRIM67 UNC5A UNCX ZDHHC22 ZNF536

Column: 41389_2020_224_MOESM5_ESM.xlsx-JNsi48hour_LogFoldChange-Repressed_Genes
Caption: Supplemental Table 2
Genes (475): ABCA1 ABCA12 ABCA3 ABCA5 ABCA8 ABCC3 ABCC9 ABR ACOX2 ACTBL2 ACVR1C ADAM9 ADAMTS16 ADAMTSL1 ADAMTSL5 ADAP2 ADCY10 ADCYAP1 ADGRF4 ADGRG6 ADGRL3 AFP AGR2 AGR3 AIFM3 AKR1C3 ALDH1A1 ALDH3B1 ANGPTL4 ANK1 ANXA1 AOAH APLN APOBEC3B APOL4 AQP7 AREG ARHGAP18 ARHGAP29 ARID5B ARPP21 ARSJ ATF3 ATOH8 ATP1B2 ATP8B1 BAAT BIRC3 BNIP5 BSPRY BST1 C10orf67 C11orf16 C1orf167 C1orf210 C2CD4D C3orf80 C5orf47 C6orf132 C6orf141 CA10 CALB1 CALCRL CALHM1 CAMKV CASP1 CASQ1 CASZ1 CATSPER1 CAV3 CCDC187 CCDC188 CCIN CCKAR CCL2 CCL28 CCNO CCR1 CD69 CDC42EP1 CDC42EP3 CDH6 CDKN2B CHMP4C CHRM3 CHRNA3 CHRNA9 CHST13 CKM CLDN11 CLU CNTN6 COXFA4L3 CPE CRABP2 CRB2 CREB5 CREG1 CRISPLD1 CSDC2 CSRNP1 CSRP3 CYP2E1 CYSLTR1 CYTH4 DACH1 DACH2 DAPL1 DCBLD2 DCDC2 DENND2A DENND3 DEPTOR DGKI DIRAS2 DLC1 DLL1 DMP1 DMRTA1 DOCK3 DTX3L DUSP16 DYSF EDN2 EGFLAM ENTPD2 EPHA3 EPHA6 EPHA7 ERICH5 ERMN ESAM ETV7 F2RL1 F2RL2 FADS3 FGD2 FGF1 FGF5 FHL1 FILIP1 FLNC FMNL1 FMO2 FMO3 FMOD FOXO4 FOXS1 FRG2 FSTL1 GABRA1 GABRE GADD45B GALNT5 GALNT6 GARIN4 GBP2 GCNT2 GDF5 GFRA2 GLIPR1 GLIS3 GLRB GMPR GPAT3 GPC4 GPR20 GPR87 GRIK2 GSDME GSN GZMM H1-2 H2BC12 H2BC21 H3C6 H4C12 HBEGF HDAC9 HES1 HHIP HIC1 HKDC1 HMGCLL1 HNMT HSH2D HSPA4L HSPB3 HSPB7 HSPB8 ICAM1 ID4 IFI16 IFI35 IFI44 IFI44L IFITM10 IGFBP2 IGFL2 IL11 IL15 IL15RA IL1RAP IL24 IL31RA ILDR2 INPP5J IRF5 ITGA3 ITGB6 ITLN1 JPH2 KBTBD11 KCNJ11 KCNJ4 KCNJ8 KCNS2 KCTD16 KIF13B KLF14 KLHL1 KLHL30 KLHL41 KRT14 KRT16 KRT17 KRT20 KRT80 LAD1 LAT2 LFNG LGALSL LHFPL6 LILRA6 LILRB3 LIPG LMOD1 LOXL4 LRG1 LRRC17 LRRC7 LRRN4 LRRTM3 LRRTM4 LYPD1 MAB21L4 MAF MAN2A1 MANSC1 MAOA MATN2 MBNL2 MCHR1 MED12L MEIS2 MEOX1 MEST MFNG MKX MMP16 MMP19 MMP25 MRGPRF MTUS1 MUSK MX2 MXRA8 MYBPC2 MYO5B MYOM1 MYOM3 MYOZ2 NALCN NALF1 NAV3 NCF2 NCMAP NDNF NEGR1 NEXN NFATC2 NGFR NHSL3 NPPB NPY2R OCLN ODAD2 OGFRL1 OLAH OLFML3 OTOF OXTR PAK6 PAMR1 PAQR9 PARP9 PAX9 PCDH15 PCDH17 PCDHAC2 PCDHGA3 PCP4 PDE3A PDE5A PDGFB PDGFD PDGFRA PDGFRL PDP1 PDZRN3 PGPEP1L PHACTR1 PHLDB2 PHYHIP PIK3IP1 PIK3R1 PIP5K1B PLA2G3 PLAT PLAU PLCD4 PLEKHA2 PLEKHH1 PLEKHN1 PLIN4 PLSCR1 PLXNC1 POLD4 POU4F1 PPIC PPL PPP1R3C PPP3R2 PRDM8 PRKAA2 PRKD1 PRKG1 PROCR PROK1 PROS1 PRSS23 PRTG PSAPL1 PSORS1C1 PTAFR PTN PYGM RAB7B RAP1GAP RASGRP1 RASGRP3 RASL10A RFPL4A RGL3 RGS18 RGS4 RHOV RIMS1 RIN1 RIN3 RP1L1 RPRM RSAD2 S100A1 S100A10 S100A2 SAMD12 SAMD4A SAMD9L SBK2 SCG2 SEL1L3 SELPLG SEMA6B SERPINB8 SERPING1 SETD7 SGCD SGMS2 SH3GL3 SHB SIM2 SLC12A1 SLC13A4 SLC16A12 SLC16A4 SLC16A6 SLC22A3 SLC26A7 SLC2A4 SLC35F2 SLC41A2 SLC44A3 SLC44A4 SLC46A3 SLFN12L SLIT2 SLITRK6 SMIM10 SMIM22 SNX25 SOCS2 SORCS3 SOWAHB SOX5 SP100 SPAAR SPP2 SPRY1 SPTB ST14 ST8SIA6 STAC STAMBPL1 STAT4 STAT5A STBD1 STEAP3 STON1-GTF2A1L STPG3 SULF1 SULT1E1 SYBU SYNM SYNPO2L SYT11 SYTL2 TAGLN TCIM TDRD7 TENT5A TFPI THSD7A TINAGL1 TJP2 TLCD4 TLL1 TMC4 TMEM131L TMEM178A TMEM217 TMEM239 TMEM26 TMPRSS6 TNFRSF11B TNFRSF12A TNFSF13 TNIP3 TOM1L2 TRIM10 TRIM15 TRIM36 TRIM48 TRIM49B TRPC4 TRPM2 TRPM8 TSPAN5 TTC39A TUBA4A UBE2QL1 UPP1 USH2A USP2 USP43 USP53 VSTM5 WNK4 WNT16 XAF1 YBX2 YPEL4 ZDHHC2 ZNF385D ZPLD1

Column: 41389_2020_224_MOESM5_ESM.xlsx-JNsi48hour_LogFoldChange-Induced_Genes
Caption: Supplemental Table 2
Genes (146): ABCA13 ACSBG1 ADAM12 ADAMTSL2 AKAP17A ALPI ANKRD35 AP3B2 ASMT ATP2A3 BAIAP3 BCL11B BHMT BIRC7 C14orf132 C1QTNF8 C1orf94 CACNB2 CCND1 CD36 CDKN1C CERS4 CHRDL2 CHRND CIDEC CLXN CNTFR COL13A1 COL23A1 CPEB1 CRLF1 CYP17A1 CYP2B6 DAPK2 DGKK DHRS2 DOCK2 DOK1 DOK7 ERC2 FAM178B FAM236C FGF17 FOXF1 GABRQ GNAT3 GPR19 GREM1 GRIK3 HIPK2 HOXB6 HOXB8 HTR1E HTR7 HYAL4 IL17RB INHBB INSYN2B IRX3 ITGA2B ITGAM JPH3 KDR KIF12 KIF21B KLHL25 KLRG1 KRT40 LIN28A LMOD2 LPAR4 LRRC32 LRRC4B LY6H LYPD8 MDGA1 MERTK MYB MYEOV NCAN NELL2 NEUROG2 NR1H4 NRGN NRXN2 ONECUT3 OR14I1 PECAM1 PGBD5 PKD1L1 PLPP4 PROZ PRR5L PRRX2 PRTN3 PTH1R PTH2R PTPRQ PTPRT PYDC1 RETREG1 RIBC2 RNF157 RNF227 RPS6KA5 SACK1F SALL3 SAMD3 SCGB3A1 SCIMP SCN4B SERPINE2 SGCA SGSM1 SKAP1 SLC1A2 SLC26A6 SLC29A4 SLC6A19 SORCS2 SOX21 SOX8 SPATA21 SPIB SPTLC3 ST3GAL1 STAG3 SVOP SYT2 TBXAS1 TCEAL2 TCF15 TEC TFAP2D TMEM88 TMEM89 TMSB15A TNFSF11 TNFSF9 TOX2 TP53BP2 TRPM1 WNT11 WNT7A ZBTB7C ZFTA
